Gene lists read by software from the paper's tables and supplementary files (Rummagene). Names were converted to human gene symbols, whatever the organism studied; row order is not kept.

Genes (26): IL2 CXCL11 IL15 CD28 KLRG1 IFNAR1 IFNAR2 CXCL12 IFNGR1 CXCL10 IL17A CD96 CD72 CD40 IL27 ITGAE CD4 IL4 SELL ENTPD1 ZNF395 IL10 KLRD1 IL7 TNFRSF4 CD14
Column: v1.xml-Table_2-Gene; v1.xml-Table_3-Gene

Paper: PMC6289718
